Paper: PMC7577712
Source: Rummagene, which extracts columns of genes from supplementary tables. Genes are given as human symbols even where the study used another organism, and not in the table's order.

Column: aaz9360_Table_S2.xlsx-Table_S2G-Table_S2G_Brain-Linked_CSF_Markers_n_271
Caption: aaz9360_Table_S2.xlsx
Genes (270): ADAM11, ADD2, ADGRB2, AEBP1, AGRN, AHSG, AKAP12, AKR1A1, AKR1B1, ALDOA, ALDOC, AMBP, AMPH, ANXA1, AP2B1, APOC1, APOE, AQP4, ARL8B, ARPP21, ATP5IF1, ATP6AP1, BABAM1, BACE1, BASP1, BNIP3, BOLA2, BSCL2, BSN, C1QL3, C1QTNF5, C8B, C9, CACYBP, CALB2, CALM2, CAMK1D, CAMK2A, CAMK2B, CBARP, CCT6A, CDH2, CDH20, CDS2, CDV3, CEND1, CHGB, CLEC3B, COL14A1, COL5A2, COL6A1, COL6A3, COPB2, CORO1A, CORO1C, CP, CPLX2, CRK, CSTB, CTTN, DCN, DDAH1, DNAJA1, DNAJA2, DNAJB1, DNAJB2, DNAJB4, DPP10, DPP3, DTD1, DYNC1I1, DYNC1LI2, ECI1, EIF4B, EIF4H, ELMO1, ENO1, ENO2, ENOPH1, ENSA, EPB41L1, EPB41L2, F2, FABP3, FABP7, FGL2, FKBP1A, FMOD, FN1, GAA, GABARAPL2, GABRA2, GAP43, GDA, GDI1, GDI2, GGCT, GLIPR2, GLO1, GLOD4, GMFB, GNPDA1, GOT1, GOT2, GPI, GSN, GSR, GSS, GSTO1, GYG1, H1-5, H4C1, HACD3, HAGH, HEBP1, HEBP2, HK1, HLA-A, HPRT1, HSP90B1, HSPA13, HSPA4, HSPA4L, IDH1, IGBP1, IGFBP6, IGSF21, IMPA1, ITGA1, ITGAM, ITGB2, JPT1, KNG1, KRT2, LAMA5, LAMP5, LASP1, LCP1, LDHA, LHPP, LINGO1, LMTK3, LUM, M6PR, MANF, MAP1LC3B2, MAP2, MAP4, MAP7D1, MAPT, MARCKS, MARCKSL1, MAT2A, MAT2B, MDH1, MFGE8, MIF, MPI, NECAB1, NECAB2, NECAP1, NEDD8-MDP1, NEFL, NEFM, NID2, NME1, NPTX2, NPTXR, NRGN, NRXN1, NT5DC1, NTN1, NUCB2, NUDT3, NUTF2, OGN, OLFML1, OLFML3, OXR1, P4HB, PACS1, PACSIN1, PAK1, PARK7, PCLO, PCSK1, PCSK2, PDCD5, PDGFRA, PDLIM5, PDXP, PEA15, PEBP1, PGAM1, PGK1, PGP, PKIA, PKM, PLXNB3, PON1, PPIA, PPP1R7, PPP3R1, PPP5C, PRDX3, PRELP, PREP, PRRT2, PSAT1, PTPRN, PTPRN2, PTPRZ1, QNG1, RAP1GAP, RBP4, RDX, REEP2, ROBO2, RPH3A, RPN2, RTN1, RTN3, RTN4R, S100A11, SCG2, SCN2A, SCN2B, SCRN1, SH3BGRL, SH3BGRL2, SLC1A2, SLIT2, SLITRK4, SMOC1, SNCG, SOD1, SPON1, SPP1, SQSTM1, SSTR2, ST13, SUGT1, SUMO4, SYN1, SYN3, SYT1, TAGLN3, TBC1D10B, TCEAL6, TIMP3, TKT, TOM1L2, TPI1, TWF2, TXN2, TXNRD1, TXNRD2, UBQLN2, UCHL1, UGGT1, VGF, VPS29, VPS41, VTN, WARS1, YME1L1, YWHAB, YWHAG, YWHAH, YWHAZ

Column: aaz9360_Table_S2.xlsx-Table_S2H-Unnamed_1; aaz9360_Table_S2.xlsx-Table_S2L-Unnamed_1
Caption: aaz9360_Table_S2.xlsx
Genes (736): A1BG, A2M, ABCA2, ACAA2, ACAN, ACTB, ADA2, ADAM10, ADAM22, ADAM28, ADARB1, ADGRB2, ADGRB3, ADGRL1, ADGRL3, ADIPOQ, ADM, AEBP1, AFM, AGA, AGRN, AGT, AHSG, AJAP1, ALB, ALCAM, ALDOA, ALDOC, AMBP, ANG, ANGPTL2, ANGPTL7, ANPEP, AP2B1, APCS, APLP1, APLP2, APOA1, APOA2, APOA4, APOB, APOC1, APOC3, APOD, APOE, APOH, APOL1, APOM, APP, ARMH4, ART3, ASAH1, ATP1A2, ATP1B2, ATP6AP1, ATP6AP2, ATRN, AXL, AZGP1, B2M, B3GALNT1, B3GNT2, B4GALT1, B4GAT1, BASP1, BCAM, BCAN, BCHE, BDNF, BGLAP, BPNT2, BSG, BTD, C16orf89, C1QA, C1QB, C1QC, C1QTNF1, C1QTNF3, C1QTNF4, C1QTNF5, C1R, C1RL, C1S, C2, C3, C4B, C4BPA, C5, C6, C7, C8A, C8B, C8G, C9, CA1, CA2, CA4, CACHD1, CACNA2D1, CACNA2D2, CACNA2D3, CADM1, CADM2, CADM3, CADM4, CALB1, CALCA, CALM2, CALR, CALY, CAMK2A, CAMK2B, CANT1, CANX, CARTPT, CAT, CBLN1, CBLN4, CBR1, CCDC7, CCK, CCN2, CD14, CD163, CD248, CD44, CD55, CD59, CD9, CD93, CD99, CD99L2, CDH13, CDH18, CDH2, CDH4, CDH5, CDH6, CDH7, CDH8, CELSR2, CEMIP, CFD, CFH, CFHR1, CFHR2, CFI, CFL1, CFP, CGREF1, CHAD, CHGA, CHGB, CHI3L1, CHI3L2, CHL1, CHRD, CHST15, CLEC11A, CLEC3B, CLIC4, CLSTN1, CLSTN2, CLSTN3, CLU, CNDP1, CNTFR, CNTN1, CNTN2, CNTN4, CNTN6, CNTNAP2, CNTNAP4, COL14A1, COL18A1, COL1A1, COL1A2, COL23A1, COL3A1, COL4A1, COL6A1, COL6A3, COLEC12, COPA, COTL1, CP, CPB2, CPE, CPN2, CPQ, CPVL, CRELD1, CRP, CRTAC1, CSF1, CSF1R, CST3, CST6, CST7, CTBS, CTSB, CTSC, CTSD, CTSF, CTSH, CTSL, CTSS, CTSZ, CUTA, CX3CL1, CXCL16, CYCS, DAG1, DBI, DCC, DCD, DCN, DDAH1, DDR1, DIPK1C, DKK3, DLD, DLST, DMKN, DNAJC17, DNASE2, DNER, DPP6, DPP7, DSC2, DSG2, DTD1, DYNLL2, ECM1, ECM2, ECRG4, EFEMP1, EFEMP2, EFNA1, EFNA5, EFNB1, EFNB2, ENDOD1, ENO1, ENO2, ENPP2, ENPP4, ENPP6, ENPP7, EPDR1, EPHA10, EPHA4, EPHA7, EXTL2, F10, F11, F12, F13B, F2, F5, F9, FAIM2, FAM3C, FAT2, FBLN1, FBLN2, FBLN5, FBN1, FCGBP, FCGR2C, FETUB, FGA, FGB, FGFR1, FGFR2, FGG, FN1, FOLR1, FOLR2, FRRS1L, FRZB, FSCN1, FSTL1, FSTL3, FSTL4, FSTL5, FUCA1, FUCA2, GAA, GALNT2, GALNT6, GALNT7, GANAB, GAP43, GAPDH, GAS6, GASK1B, GC, GDA, GDI1, GFRA2, GGH, GLDN, GLG1, GLO1, GLOD4, GM2A, GMFB, GNPTG, GNS, GOLIM4, GOLM1, GOT1, GOT2, GPC1, GPI, GPLD1, GPR158, GPR37, GPR37L1, GPX3, GRIA4, GSN, GSS, GSTO1, GTF2IRD2, H2BC21, H4C1, HABP2, HBA2, HBB, HBD, HBG2, HEG1, HEXA, HEXB, HK1, HLA-E, HP, HPR, HPRT1, HPX, HRG, HS6ST3, HSP90AA1, HSP90B1, HSPA13, HSPA1B, HSPA5, HSPA8, HSPG2, HTRA1, HYOU1, ICAM5, ICOSLG, IDS, IGF2, IGFALS, IGFBP2, IGFBP4, IGFBP5, IGFBP6, IGFBP7, IGFBPL1, IGLL5, IGLON5, IGSF21, IGSF8, IL18BP, IL1RAPL1, IL6ST, INTS6L, ISLR, ITGBL1, ITIH1, ITIH2, ITIH3, ITIH4, ITIH5, ITM2B, JAM2, KIAA1549L, KIT, KLK6, KLKB1, KNG1, KRT1, KRT10, KRT14, KRT2, KRT5, KRT6A, KRT9, L1CAM, LAMA2, LAMA5, LAMB1, LAMB2, LAMC1, LAMP1, LAMP2, LBP, LCAT, LCP1, LDHA, LDHB, LGALS1, LGALS3, LGALS3BP, LINGO1, LMAN1, LMAN2, LRG1, LRP1, LRP11, LRRC3B, LRRC4B, LRRN1, LSAMP, LTBP1, LTBP2, LTBP4, LTF, LUM, LY6H, LYNX1, LYVE1, LYZ, MAN1A1, MAN1B1, MAN2A1, MAN2A2, MANBA, MARCKS, MASP1, MATN2, MBP, MCAM, MDH1, MEGF10, MEGF8, MEGF9, MFAP4, MFGE8, MGP, MINPP1, MLEC, MMP2, MMRN2, MOG, MRC1, MSN, MST1, MT1X, MT3, MXRA7, MYDGF, MYOC, NAXE, NBL1, NCAM1, NCAM2, NCAN, NCMAP, NDRG4, NECTIN1, NEGR1, NELL2, NEO1, NFASC, NGFR, NICOL1, NID1, NID2, NLGN1, NOTCH3, NPC2, NPDC1, NPTX1, NPTX2, NPTXR, NPY, NRCAM, NRN1, NRP2, NRXN1, NRXN2, NRXN3, NSF, NSG1, NTM, NTNG1, NTRK2, NTRK3, NUCB1, NUCB2, NXPH4, OAF, OGN, OLFM1, OLFML2A, OLFML3, OMD, OMG, OPCML, ORM1, ORM2, OSCAR, PAM, PAPLN, PARK7, PCDH1, PCDH10, PCDH7, PCDH9, PCOLCE, PCSK1, PCSK1N, PCSK2, PDGFB, PDIA3, PDIA4, PEBP1, PEBP4, PENK, PEPD, PFN1, PGAM1, PGK1, PGLYRP2, PI16, PIK3IP1, PITHD1, PKM, PLD3, PLG, PLP1, PLTP, PLXDC1, PLXDC2, PLXNB2, PNOC, PODXL2, POMGNT1, PON1, PPIA, PPIB, PPIC, PRCP, PRDX2, PRELP, PRG4, PRKCSH, PRNP, PROCR, PROS1, PRRG1, PRRT1, PRRT3, PSAP, PSAT1, PTGDS, PTN, PTPRD, PTPRF, PTPRG, PTPRN, PTPRN2, PTPRS, PTPRZ1, PVALB, PVR, QDPR, QPCT, QSOX1, RAD23B, RARRES2, RBP4, RCN1, RCN2, RELN, RGMA, RGMB, RNASE1, RNASE4, RNASE6, RNASET2, ROBO1, ROBO2, RPS27A, RTN4R, RTN4RL1, RTN4RL2, S100A6, S100A8, S100A9, S100B, SAA2-SAA4, SCG2, SCG3, SCG5, SCN3B, SCRG1, SDF4, SELENBP1, SELENOP, SELL, SEMA3G, SEMA4B, SEMA6A, SEMA6D, SEMA7A, SERPINA1, SERPINA3, SERPINA4, SERPINA5, SERPINA6, SERPINA7, SERPINC1, SERPIND1, SERPINE2, SERPINF1, SERPINF2, SERPING1, SERPINI1, SEZ6, SEZ6L, SEZ6L2, SFRP4, SHBG, SHISA5, SHISA6, SHISA7, SIAE, SIGLEC14, SIRPA, SLC38A10, SLC38A6, SLC39A10, SLC3A2, SLC5A5, SLITRK1, SLITRK4, SLPI, SMOC1, SMPDL3B, SNCA, SNCG, SNED1, SOD1, SOD2, SOD3, SORCS1, SORCS2, SORCS3, SORL1, SORT1, SPARC, SPARCL1, SPINK6, SPINT1, SPINT2, SPOCK1, SPOCK2, SPOCK3, SPON1, SPP1, SSC5D, SST, ST6GAL2, ST8SIA3, STC2, SULF2, SUSD5, TAC3, TAFA1, TAFA5, TAGLN, TALDO1, TBCA, TCN2, TF, TGFBI, TGFBR3, TGOLN2, THBS1, THBS2, THY1, TIMP1, TIMP2, TMEFF1, TMEM132A, TMEM132C, TMEM25, TMSB15A, TMSB4X, TNFRSF21, TNR, TNXB, TOP6BL, TPI1, TPP1, TRPC1, TTR, TUBA3D, TUBB, TWSG1, TXN, UBE2N, UNC5B, UNC5C, UQCRB, VAPB, VASN, VCAM1, VCAN, VGF, VIM, VMO1, VSIG4, VSNL1, VSTM2A, VSTM2B, VTN, VWF, WFDC1, WFDC2, WFIKKN2, WSCD1, XXYLT1, YIPF3, YWHAB, YWHAG, YWHAZ, ZP2

Column: aaz9360_Table_S2.xlsx-Table_S2I-Unnamed_1
Caption: aaz9360_Table_S2.xlsx
Genes (498): A1BG, A2M, ACTB, ACYP2, ADAM22, ADAMTS4, ADGRB1, ADGRB2, AEBP1, AFM, AGA, AGRN, AGT, AHSG, AJAP1, ALCAM, ALDOA, ALDOC, AMBP, ANG, APCS, APLP1, APLP2, APOA1, APOA2, APOA4, APOB, APOC1, APOC3, APOD, APOE, APOH, APOM, APP, ARMH4, ART3, ATP6AP1, ATP6AP2, ATRN, AXL, AZGP1, B2M, B3GNT2, B4GAT1, BASP1, BCAN, BCHE, BGLAP, BPNT2, BTD, C16orf89, C1QA, C1QB, C1QC, C1QTNF3, C1R, C1RL, C1S, C2, C3, C4A, C4B, C4BPA, C5, C6, C7, C8A, C8B, C8G, C9, CA1, CACNA2D1, CADM1, CADM2, CADM3, CADM4, CALB1, CALM2, CALR, CAMK2A, CAMK2B, CANT1, CANX, CARTPT, CBLN1, CBLN3, CBLN4, CD14, CD163, CD44, CD55, CD59, CD99, CD99L2, CDH13, CDH2, CDH6, CELSR2, CFD, CFH, CFHR1, CFHR2, CFI, CGREF1, CHGA, CHGB, CHI3L1, CHL1, CLEC3B, CLIC4, CLSTN1, CLSTN2, CLSTN3, CLU, CNDP1, CNTN1, CNTN2, CNTN4, CNTNAP4, COCH, COL18A1, COL1A1, COL1A2, COL23A1, COL3A1, COL6A1, COL6A3, COLEC12, COTL1, CP, CPB2, CPE, CPN2, CPQ, CPVL, CRP, CRTAC1, CSF1, CSF1R, CST3, CST7, CTSA, CTSB, CTSD, CTSF, CTSH, CTSL, CTSZ, CUTA, CXCL16, CYCS, DAG1, DBI, DCN, DDAH2, DDR1, DIPK1C, DKK3, DNER, DPP6, DPP7, DYNLL2, ECM1, ECM2, ECRG4, EFEMP1, EFEMP2, EFNB2, ENDOD1, ENO1, ENO2, ENPP2, EPHA4, F10, F12, F2, F5, FAM3C, FAT2, FBLN1, FBLN2, FBLN5, FCGBP, FCGR2C, FETUB, FGA, FGB, FGFR1, FGFR2, FGG, FN1, FOLR2, FRRS1L, FRZB, FSTL1, FSTL4, FUCA2, GALNT2, GAP43, GAPDH, GASK1B, GC, GDA, GFRA2, GGH, GLDN, GM2A, GMFB, GNPTG, GOLIM4, GOLM1, GOT1, GOT2, GPI, GPR158, GPR37, GPR37L1, GPX3, GRIA4, GSN, HABP2, HBA2, HBB, HBD, HEXA, HEXB, HP, HPX, HRG, HSPA5, HSPA8, HSPG2, HTRA1, HYOU1, ICAM5, ICOSLG, IDS, IGF2, IGFBP2, IGFBP4, IGFBP5, IGFBP6, IGFBP7, IGLL5, IGLON5, IGSF8, IL6ST, ISLR, ITIH1, ITIH2, ITIH4, ITIH5, ITM2B, KIAA0319, KIT, KLK6, KLKB1, KNG1, KRT1, KRT10, KRT2, KRT9, L1CAM, LAMA2, LAMB1, LAMC1, LAMP1, LAMP2, LCAT, LDHA, LDHB, LGALS1, LGALS3BP, LINGO1, LMAN1, LMAN2, LRG1, LRP1, LRRC4B, LSAMP, LTBP1, LTBP2, LTBP4, LUM, LY6H, LYNX1, LYVE1, LYZ, MAN1A1, MAN1B1, MAN2A2, MARCKS, MASP1, MCAM, MCFD2, MDH1, MEGF10, MEGF8, MEGF9, MFGE8, MGAT1, MGP, MMP2, MMRN2, MOG, MRC1, MST1, MT1X, MT3, NBL1, NCAM1, NCAM2, NCAN, NECTIN1, NEGR1, NELL2, NEO1, NFASC, NGFR, NICOL1, NID1, NID2, NPC2, NPPC, NPTX1, NPTX2, NPTXR, NPY, NRCAM, NRXN1, NRXN2, NRXN3, NTM, NTNG1, NTRK2, NUCB1, NUCB2, NXPH4, OAF, OGN, OLFM1, OMD, OMG, OPCML, ORM1, ORM2, PAM, PAPLN, PARK7, PCDH8, PCOLCE, PCSK1, PCSK1N, PCSK2, PDGFB, PEBP1, PEBP4, PENK, PFN1, PGK1, PGLYRP2, PI16, PIK3IP1, PKM, PLD3, PLG, PLTP, PLXDC2, PNOC, PODXL2, POMGNT1, PON1, PPIA, PPIB, PPIC, PRCP, PRDX1, PRELP, PRG4, PRKCSH, PRNP, PROCR, PROS1, PRRT2, PRRT3, PRSS1, PSAP, PTGDS, PTN, PTPRD, PTPRF, PTPRG, PTPRN, PTPRN2, PTPRS, PTPRZ1, QDPR, QSOX1, QSOX2, RARRES2, RBP4, RELN, RNASE1, RNASE2, RNASE4, RNASE6, RNASET2, ROBO1, RTN4R, RTN4RL2, SAA2-SAA4, SCG2, SCG3, SCG5, SCRG1, SDF4, SELENBP1, SELENOP, SELL, SEMA3G, SEMA4B, SEMA6A, SEMA6D, SEMA7A, SERPINA1, SERPINA3, SERPINA4, SERPINA5, SERPINA6, SERPINA7, SERPINC1, SERPIND1, SERPINF1, SERPINF2, SERPING1, SERPINI1, SEZ6, SEZ6L, SEZ6L2, SHISA5, SHISA6, SHISA7, SIAE, SIRPA, SLC39A10, SLC5A5, SLITRK1, SLITRK4, SMOC1, SOD1, SOD2, SOD3, SORCS2, SORCS3, SPARC, SPARCL1, SPINK6, SPINT2, SPOCK1, SPOCK2, SPOCK3, SPON1, SPP1, ST6GAL2, STC2, SULF2, SUSD5, TAFA5, TAGLN, TALDO1, TF, TGFBI, TGFBR3, TGOLN2, THY1, TIMP1, TIMP2, TMEM132A, TNFRSF21, TNR, TNXB, TPI1, TPP1, TRPC1, TWSG1, TXN, UBA52, VCAN, VGF, VSIG4, VSTM2A, VSTM2B, VTN, WFDC1, WFDC2, WFIKKN2, YWHAZ, ZP2

Column: aaz9360_Table_S2.xlsx-Table_S2J-Unnamed_1
Caption: aaz9360_Table_S2.xlsx
Genes (678): A1BG, ABCA2, ACTB, ACVR1B, ACYP2, ADAM11, ADAM22, ADAMTS8, ADGRB1, ADGRB2, ADGRB3, ADGRL1, ADGRL3, ADM, AEBP1, AFM, AGA, AGRN, AGT, AHSG, AJAP1, AKAP5, ALCAM, ALDOA, ALDOC, AMBP, ANG, ANGPTL7, ANXA1, ANXA2, AP2B1, APCS, APLP1, APLP2, APOA2, APOA4, APOD, APOE, APOH, APP, AQP4, ARMH4, ART3, ASPH, ATP1A3, ATP6AP1, ATRN, AZGP1, B2M, B4GALT1, B4GAT1, BASP1, BCAN, BLVRB, BMP1, BPNT2, BSG, BTD, C16orf89, C1QA, C1QB, C1QC, C1QTNF4, C1R, C1RL, C1S, C2, C3, C4A, C4B, C5, C6, C7, C8A, C8B, C8G, C8orf48, C9, CA1, CACHD1, CACNA2D1, CADM1, CADM2, CADM3, CADM4, CALB1, CALB2, CALM2, CALR, CANT1, CASP12, CBLN1, CBLN3, CCDC15, CCN2, CD14, CD163, CD44, CD55, CD59, CD99L2, CDH10, CDH11, CDH13, CDH15, CDH2, CDH4, CDH5, CDH6, CDH8, CELSR2, CENPQ, CFD, CFH, CFHR1, CFHR2, CFI, CFL1, CGREF1, CHAD, CHGA, CHGB, CHI3L1, CHI3L2, CHL1, CHRD, CHST10, CKB, CLEC11A, CLEC3B, CLN5, CLSTN1, CLSTN2, CLSTN3, CLU, CNDP1, CNTFR, CNTN1, CNTN2, CNTN4, CNTNAP2, CNTNAP4, COCH, COL15A1, COL18A1, COL1A1, COL1A2, COL3A1, COL6A1, COL6A3, COLEC12, COMP, COPA, COTL1, CP, CPB2, CPE, CPN2, CPQ, CPVL, CRELD1, CRIP1, CRISPLD1, CRTAC1, CSF1, CSF1R, CSPG5, CST3, CSTB, CTBS, CTSA, CTSB, CTSD, CTSF, CTSL, CTSS, CTSZ, CUTA, CXCL16, CYCS, CYTL1, DAG1, DBI, DCD, DCN, DDR1, DGCR2, DIPK1C, DISP3, DKK3, DLK2, DNAJC3, DNER, DPP10, DPP6, DPP7, DPYSL2, DSC2, DSC3, DSG2, DUSP29, DYNLL2, ECM1, ECM2, ECRG4, EDN3, EFCAB14, EFEMP1, EFNA1, EFNB2, EIF4B, EMILIN1, EMILIN2, ENDOD1, ENO1, ENO2, ENO3, ENPP2, EPDR1, EPHA10, EPHA4, EPHA5, EPHA7, EPHB6, ESAM, F10, F12, F13B, F2, F5, FABP3, FABP5, FAIM2, FAM174A, FAM20C, FAM3C, FAT2, FBLN1, FBLN5, FBN1, FCGR2A, FETUB, FGA, FGFR1, FGFR2, FMOD, FN1, FOLR2, FRZB, FSAF1, FSTL1, FSTL4, FSTL5, FTL, FUCA1, FUCA2, FURIN, GALNT10, GALNT13, GALNT2, GALNT6, GALNT7, GAP43, GAPDH, GAS6, GASK1B, GC, GDA, GFRA2, GGH, GLDN, GLRX, GM2A, GMFB, GNAS, GNPTG, GNRH1, GOLIM4, GOLM1, GOLM2, GOT1, GPC1, GPR158, GPR37, GPR37L1, GPX3, GRIA4, GSN, GSTP1, HABP2, HAVCR2, HBA2, HBB, HBD, HEXA, HGFAC, HLA-A, HLA-C, HPX, HRG, HS6ST3, HSP90B1, HSPA1B, HSPA5, HSPA8, HSPG2, HTRA1, HYOU1, ICAM2, ICAM5, ICOSLG, IGF2, IGFBP2, IGFBP3, IGFBP4, IGFBP5, IGFBP6, IGFBP7, IGLON5, IGSF21, IGSF8, IL6ST, ISLR, ITIH1, ITIH2, ITIH3, ITIH4, ITIH5, ITM2B, ITM2C, JAM2, JAM3, KIAA1549L, KLK6, KLKB1, KNG1, KRT1, KRT10, KRT2, KRT77, KRT9, L1CAM, LAIR1, LAMA2, LAMC1, LAMP1, LAMP2, LCAT, LCN2, LDHB, LDLR, LGALS1, LGALS3BP, LINGO1, LMAN1, LMAN2, LRG1, LRP1, LRP11, LRRC3B, LRRC4B, LRRC8C, LSAMP, LSR, LTBP1, LTBP2, LTBP4, LUM, LY6H, LYNX1, LYZ, MAG, MAN1A1, MAN1C1, MAN2A1, MAN2A2, MANBA, MANEAL, MANSC1, MARCKS, MASP1, MB, MCAM, MDH1, MEGF10, MEGF8, MGP, MIA, MINPP1, MMP17, MMP2, MOG, MPO, MRC2, MSLN, MSN, MST1, MT1E, MT1X, MT3, MYDGF, MYOC, NBL1, NCAM1, NCAM2, NCAN, NCMAP, NCSTN, NDRG2, NECTIN1, NEDD8-MDP1, NEGR1, NELL2, NENF, NEO1, NFASC, NICOL1, NID1, NID2, NOTCH1, NPC2, NPDC1, NPPC, NPTN, NPTX1, NPTX2, NPTXR, NPY, NRCAM, NRN1, NRP2, NRXN1, NRXN2, NRXN3, NSG1, NTM, NTRK2, NUCB1, NUCB2, NXPH1, NXPH4, OAF, OGN, OLFM1, OLFML3, OMD, OMG, OPCML, OXT, P4HB, PALM, PAM, PAPLN, PARK7, PCDH1, PCDH17, PCDH7, PCDH8, PCDH9, PCDHAC2, PCDHGC3, PCDHGC5, PCMT1, PCOLCE, PCP4, PCSK1, PCSK1N, PCSK2, PCSK6, PDGFA, PDGFB, PDIA3, PDIA6, PDYN, PEBP1, PEBP4, PENK, PFN1, PFN2, PGK1, PGLYRP2, PI16, PIANP, PIK3IP1, PITHD1, PKM, PLD3, PLD4, PLD5, PLEKHB1, PLG, PLTP, PLXDC2, PLXNB2, PNOC, POFUT4, POMGNT1, PON1, PPBP, PPIA, PPIB, PPIC, PRAP1, PRCP, PRDX1, PRDX2, PRDX6, PRELP, PRG4, PRKCSH, PRNP, PROC, PROCR, PROS1, PRRG1, PRRT2, PRRT3, PRSS1, PSAP, PTGDS, PTN, PTPRD, PTPRF, PTPRG, PTPRN, PTPRN2, PTPRS, PTPRZ1, PVALB, PVR, QDPR, QSOX1, QSOX2, RARRES2, RBP4, RCN1, RCN2, RELN, RELT, RGMA, RGMB, RNASE1, RNASE4, RNASET2, ROBO1, RPS27A, RTN4R, RTN4RL2, S100A6, SAA2, SCG2, SCG3, SCG5, SCN3B, SCN4B, SCRG1, SDF4, SELENBP1, SELENOM, SELENOP, SEMA3B, SEMA3G, SEMA6D, SEMA7A, SERPINA3, SERPINA4, SERPINA5, SERPINA6, SERPINA7, SERPINB6, SERPINC1, SERPIND1, SERPINE2, SERPINF1, SERPINF2, SERPING1, SERPINI1, SEZ6, SEZ6L, SEZ6L2, SFRP4, SGCE, SH3BGRL, SH3BGRL3, SHBG, SHISA4, SHISA5, SHISA6, SHISA7, SIAE, SIRPA, SLC38A10, SLC39A10, SLC8A2, SLITRK1, SLPI, SMOC1, SNCB, SNCG, SNED1, SOD1, SOD3, SORCS1, SORCS3, SORT1, SPARC, SPARCL1, SPINK6, SPINT2, SPOCK1, SPOCK2, SPOCK3, SPON1, SPP1, SPRING1, SPTA1, SPTBN1, SST, ST6GAL2, STC2, STMN1, STX12, SUSD5, SYT11, SYT7, TAC3, TAFA2, TAFA5, TAGLN, TAGLN3, TCN2, TGFBI, TGFBR3, TGOLN2, THBS4, THY1, TIMP1, TIMP2, TLL2, TMED4, TMEM132A, TMEM59L, TMSB10, TMSB4X, TNFRSF12A, TNFRSF21, TNR, TNXB, TPI1, TPM2, TPP1, TTR, TWSG1, TXN, UACA, UBQLN2, VASN, VCAM1, VGF, VIM, VSIG4, VSTM2A, VSTM2B, VTN, VWA1, VWC2, WBP2, WFDC1, WFDC2, WFIKKN2, WLS, WSCD1, XYLT1, YIPF3, YWHAE, YWHAG, YWHAZ, ZP2

Column: aaz9360_Table_S2.xlsx-Table_S2K-Unnamed_1
Caption: aaz9360_Table_S2.xlsx
Genes (434): A1BG, A2M, ACTB, ADGRL1, ADGRL3, ADIPOQ, AFM, AGA, AGT, AHSG, ALB, ALCAM, ALDOA, ALDOC, AMBP, APLP1, APLP2, APOA1, APOA2, APOA4, APOB, APOC1, APOC3, APOD, APOE, APOH, APOL1, APOM, APP, ART3, ATP6AP1, ATRN, AZGP1, B2M, B3GALNT1, B4GAT1, BASP1, BCAN, BOLA1, BPNT2, BTD, C1QA, C1QB, C1QC, C1R, C1RL, C1S, C2, C3, C4A, C4B, C4BPA, C5, C6, C7, C8A, C8B, C8G, C9, CA1, CA2, CA4, CACNA2D1, CADM1, CADM2, CADM3, CADM4, CALM2, CALR, CAMK2A, CAMK2B, CANT1, CARTPT, CBLN1, CCDC40, CCK, CCN2, CD14, CD163, CD44, CD55, CD59, CD99, CDH13, CDH2, CEMIP, CFD, CFH, CFHR1, CFHR2, CFI, CHGA, CHGB, CHI3L1, CHL1, CLEC3B, CLN5, CLSTN1, CLU, CNDP1, CNTFR, CNTN1, CNTN2, CNTN4, CNTNAP4, COCH, COL15A1, COL18A1, COL1A1, COL1A2, COL6A1, COLEC12, CP, CPB2, CPE, CPN2, CPQ, CPVL, CROT, CRTAC1, CSF1, CSF1R, CST3, CST6, CST7, CTBS, CTSB, CTSD, CTSH, CTSL, CTSS, CTSZ, CUTA, CYCS, DAG1, DBI, DCC, DCD, DCN, DDAH1, DKK3, DNER, DPP6, ECM1, ECRG4, EFEMP1, EFNA1, ENDOD1, ENO2, ENPP2, ENPP4, ENPP5, EPB41L1, EPHA4, EXTL2, F10, F12, F2, F5, FAM3C, FAT2, FBLN1, FBLN5, FCGBP, FCGR3B, FETUB, FGA, FGB, FGFR1, FGFR2, FGG, FGL2, FN1, FRRS1L, FRZB, FSAF1, FSTL1, FUCA1, FUCA2, GALNT2, GAP43, GAPDH, GC, GDA, GGH, GLDN, GM2A, GOLM1, GOT1, GPR158, GPR37, GPR37L1, GPX3, GRIA4, GSN, HABP2, HBA2, HBB, HBD, HEXA, HEXB, HP, HPR, HPX, HRG, HSPA5, HSPA8, HSPA9, HSPG2, HTRA1, HYOU1, ICOSLG, IDS, IGF2, IGFALS, IGFBP2, IGFBP3, IGFBP4, IGFBP5, IGFBP6, IGFBP7, IGLL5, IGSF8, IL1RAP, IL6ST, INAFM1, ITIH1, ITIH2, ITIH4, ITIH5, KIAA1549L, KIT, KLK6, KLKB1, KNG1, KRT1, KRT10, KRT2, KRT77, KRT9, L1CAM, LAMP1, LAMP2, LCAT, LDHA, LDHB, LGALS3BP, LMAN2, LRG1, LRP1, LRRC4B, LSAMP, LUM, LY6H, LYNX1, LYVE1, LYZ, MAN1A1, MAN2A2, MASP1, MB, MCAM, MDH1, MEGF10, MEGF8, MFAP4, MFGE8, MGP, MIA, MINPP1, MLEC, MMP2, MOG, MSLN, MT3, MXRA7, MYDGF, NAXE, NBL1, NCAM1, NCAM2, NCAN, NDRG2, NECTIN1, NEGR1, NELL2, NEO1, NFASC, NICOL1, NID1, NPC2, NPTX1, NPTX2, NPTXR, NPY, NRCAM, NRN1, NRXN1, NRXN2, NRXN3, NTM, NUCB1, NXPH4, OGN, OLFML3, OMD, OMG, OPCML, ORM1, ORM2, PAM, PARK7, PCOLCE, PCSK1, PCSK1N, PDGFB, PDIA3, PEBP1, PEBP4, PENK, PGK1, PGLYRP2, PI16, PIANP, PIK3IP1, PKM, PLD4, PLG, PLTP, PLXDC2, PLXNB2, PON1, PPIA, PPIB, PPIC, PPM1E, PRCP, PRDX2, PRG4, PRKCSH, PRNP, PROS1, PSAP, PTGDS, PTPRF, PTPRG, PTPRN, PTPRS, PTPRZ1, PVALB, QPCT, RARRES2, RBP4, RELN, RNASE1, RNASE4, RNASE6, RNASET2, ROBO1, RTN4R, RTN4RL2, SAA2-SAA4, SCG2, SCG3, SCG5, SCRG1, SDF4, SELENBP1, SELENOP, SELL, SEMA7A, SERPINA1, SERPINA3, SERPINA4, SERPINA5, SERPINA6, SERPINA7, SERPINC1, SERPIND1, SERPINF1, SERPINF2, SERPING1, SERPINI1, SEZ6, SEZ6L, SGCE, SIAE, SIRPA, SLC24A2, SLITRK1, SLPI, SMOC1, SOD1, SOD3, SORCS1, SORCS2, SPARC, SPARCL1, SPOCK1, SPOCK2, SPOCK3, SPON1, SPP1, SSC5D, SULF2, SUSD5, SYNE2, TCN2, TF, TFRC, TGFBI, TGOLN2, THY1, TIMP1, TIMP2, TMEM132A, TNFRSF21, TNR, TNXB, TPI1, TPP1, TTR, TXN, UBC, VASN, VCAM1, VCAN, VGF, VSTM2A, VSTM2B, VTN, WFDC2, YWHAG, ZNF33B
